Source: Rummagene, which extracts columns of genes from supplementary tables. Genes are given as human symbols even where the study used another organism, and not in the table's order.

Genes (182): ZNF559-ZNF177, GAS6, ARPP19, CYP2A6, NAGPA, GNAZ, MAGEE1, USP31, ZFR2, PIP5K1C, DNAAF9, TOM1L2, HDAC5, PPP1R12C, LTBP4, TFE3, NPIPA2, SIM2, NHS, LYSMD4, ZNF416, RAC3, TTC5, STARD5, ARHGAP44, PPP1R37, ZNF587B, EPOP, CABP1, RAB9B, TMX4, ST3GAL2, DHRS11, SLC7A1, SYNGR1, FZR1, MSL1, TTPAL, IRGQ, GABPB1, CACNG4, KIF3B, SEPTIN3, PTGIS, GLS2, TSLIG3B, PCDH20, RPAIN, TULP2, RTL8C, RTL5, SSBP4, GOT2, NPAS1, ZNF726, ADAMTS5, NFE2L1, SEPTIN5, ISM1, ENOX1, FLOT2, BMP4, DDX54, MMP24OS, MINAR1, MZT1, GRP, ZNF441, NRSN2, RPGRIP1L, TPM1, EXOC3L2, MTRF1, FLYWCH1, PYGB, CSNK2A2, CLSTN3, ZNF324B, ACOT9, REPS2, ZNF829, TRIP11, PRDM4, HDIP1, DBNDD1, ACBD4, CACNG7, SLC47A1, ZNF567, ZSWIM9, PIGT, SPC24, CPLX3, PCDH19, PPFIA3, PHOSPHO1, KREMEN2, FKRP, ALOXE3, XK, MAFG, MBTPS1, SLC35D4, LONP2, GPRASP1, TMSB15A, IL34, LGMN, ADAMTS10, HRK, SLC35E4, DACH1, RHBDL1, ESRRB, MAP1LC3A, KPNB1, LRRC49, FTO, TTI1, CBX8, UBE3B, PPP2R1A, METTL2A, LRRC28, ZNF689, TINCR, PORCN, BEX5, USP10, GNAO1, TRIB3, TTC9, CBFA2T3, PRKCB, FAHD1, MYCBP2, RAD23A, ARL2BP, ADAT1, CALR, ADNP, MAP7D2, ZNF317, SRXN1, LARGE1, ATP9A, LRRC36, NUMBL, LRRC4B, LMTK3, PNMA6A, FTSJ1, EVL, CA12, FDX2, RAB27B, STK35, GRB2, RANGRF, KRT17, NDN, HYLS1, KCNB1, RAB3A, UCHL3, MIP, PALM, RNF41, SMARCA1, CDC25B, RRAD, U2AF1, RTL10, RPS6KA5, SLC30A4, PRNP, RTN2, NR2E3, LRFN5, CHGA, MDGA2, PRDM15
Column: elife-70779-fig8-data2.xlsx-Raw_enrichment_results-Unnamed_1189
Caption: of the adjusted p-value of each term. See also Figure 8—source data 1 and **Figure 8—source data 2**  Enrichment results of the genes in the consensus module (colored ‘turquoise’)

Genes (182): ZNF426, VWA8, ANKRD52, ULK3, CACNG8, WDR24, EEF2, ZNF878, RASD2, SENP8, TJP3, HSDL1, SERP2, HLCS, SYNGR3, CTXN2, PGK1, ELL, ATRN, VAT1L, ALG1, MGAT3, TRIB3, MISP, CES3, CDH8, RAI2, ZIK1, ELAC2, SCEL, MMP24, ZCCHC18, ATP1A3, PTGIS, RASGRP1, TASP1, SMIM10L2B, EARS2, IRF2BPL, CDKN3, LASP1, CHGA, PTPRA, UNC119B, SYT5, HSD11B2, CACNG1, CA12, OR7D2, BBC3, CBX4, ZNF610, MYZAP, SLC37A1, PTGES3, PHOSPHO1, EGLN2, AKAP10, SERINC3, KIAA0513, GIT2, GNB1L, CERS3, CSTF2, LYSMD2, ACOT8, CCDC120, EIF4ENIF1, PDE4A, KIAA0753, RAB3D, ARVCF, SNURF, KLHL1, PAK5, B4GALT5, WSCD2, EIF1AX, VSTM2B, TBC1D25, RITA1, RAPGEFL1, GGT7, SPRYD4, ZFP64, DHDH, MOCS3, THAP10, SLC17A7, FBXW8, MFSD12, UBL3, GINS1, HEXIM1, ARNT2, CFAP119, VAC14, MARK4, SLC23A2, NOMO1, ZNF562, SULT2B1, TCEAL1, NOTUM, EVPL, LYSMD4, NDEL1, ST8SIA3, CX3CL1, NPAS1, HAP1, GPR68, GID4, N4BP1, KREMEN2, SYT3, EBP, ZNF814, NUMBL, HERC1, NDUFAF5, NACC1, CHAMP1, UTP14A, DHRS13, FANCM, RRP1B, AMFR, CPNE7, SLC2A14, HES7, ZNF829, TLK2, PNMA6F, MZT1, ZNF223, CITED1, SCRT2, MEX3B, MOAP1, ZNF875, TMEM143, RRP7A, PDE4C, SLC32A1, MAP3K9, BCR, DYNLT3, DDX25, NXPH3, CACNG3, DNMT3B, DOC2B, PARP2, CSNK2A1, SCML2, NETO2, NKPD1, TBKBP1, SAFB, HEMK2, KLF5, HROB, DNAAF2, TMSB15A, CES5A, PKMYT1, LMO7, RMC1, LGMN, PDK3, GPRASP2, FTO, GINS3, RNF152, AP5S1, DMWD, DEGS2, DUS1L, RAD23A, ZNF324, MRM1
Column: elife-70779-fig8-data2.xlsx-Raw_enrichment_results-Unnamed_1190
Caption: of the adjusted p-value of each term. See also Figure 8—source data 1 and **Figure 8—source data 2**  Enrichment results of the genes in the consensus module (colored ‘turquoise’)

Genes (180): RAC3, LHB, CDKN2D, GNRH2, PLXDC1, PIN1, ADAD2, TSPAN7, B9D2, NEDD4L, REX1BD, WDR13, DHPS, PANK2, DGKH, PACSIN2, TANC2, CIPC, KLF5, PDXDC1, SPATA2L, ARMCX1, HEXIM2, RTL10, MEIS3, SYNGR4, EFL1, MDGA2, GLS2, ZSCAN1, ZNF562, MYCBP2, DEPDC5, U2AF1, MIEF1, BEX1, HERC1, ZBTB45, FAM110A, DRG2, CIAPIN1, LOC122526780, KCNG1, PKMYT1, TNFRSF11A, DCTN5, RGS6, PLPPR2, CDON, SCAF1, ERICH6B, KLHDC2, RPH3AL, NDUFAF5, GPR176, GOT2, FASN, UQCC1, CBLN1, ASB7, MRPL10, DUT, MACROD2, LONP1, DBP, BEAN1, CSNK1G1, UBR7, SART3, SRXN1, PLBD2, CEMIP, ACTR5, PKIG, ZCCHC3, CDS2, ZKSCAN2, ATP2B3, ZNF528, RADX, ANKRD29, DUSP14, SLC25A14, GCH1, PRIM1, ADISSP, CLDN6, TANGO2, ZNF229, ARIH1, WDR45, PIP5K1C, MOAP1, TBC1D25, USP22, ANKEF1, UCHL3, CS, ZBTB7A, ATP1A3, NANP, KLHL33, COX10, FBXL19, CSNK2A1, DYRK1A, RWDD2B, ACLY, NTHL1, ZNF569, KATNAL1, RPS6KA6, CHGA, GNAO1, CCDC88C, PPP6R1, SSBP4, ZNF530, FAM219B, ABAT, ASB16, DACH1, NAP1L2, VAMP2, TBC1D16, GABRB3, C19orf12, FBXL16, SENP8, PSMD12, SLC2A3, CDYL2, NUP93, ERCC2, MAGIX, BCAS4, FOXRED2, PDXK, SHANK1, MYH10, ATCAY, SEZ6, CDKL5, OBI1, ATP6V0D1, XK, CERS3, ZSWIM3, ZNF574, CDC6, CALB2, SMIM10L2A, PARP2, B4GALT5, ITFG1, BLOC1S3, SCML2, GALR2, IER2, ATP2A2, GSE1, NXPH3, MYPOP, CES4A, CES5A, CNKSR2, ALDH1A2, TMOD2, SPPL3, WARS1, SPAG4, ITGA3, TESC, CABIN1, WIPF2, MBOAT7, ARMCX5, CYP24A1, PLPPR3, NECAB3
Column: elife-70779-fig8-data2.xlsx-Raw_enrichment_results-Unnamed_1191
Caption: of the adjusted p-value of each term. See also Figure 8—source data 1 and **Figure 8—source data 2**  Enrichment results of the genes in the consensus module (colored ‘turquoise’)

Genes (181): SRXN1, TRIP11, RNF24, PTGES3, KLHL34, KLK5, TLNRD1, WDR25, CACNB1, CCT8, ANKRD24, BFSP1, HDX, PDK2, ZNF385C, ASB7, FBXO21, CASK, SPRING1, XKR7, GABRA5, CCNE1, CARMIL2, MIP, NDFIP2, ARMCX3, PCSK1N, WDR13, GATD3, SLC9A6, CORO1C, POLR1G, RNF128, C16orf95, SLC8A2, CHP2, SNAP25, CACNG2, ZCCHC3, MZT1, KRT23, SPOP, BCAS4, FOXJ2, SYP, ANGPTL6, CARM1, MYO15A, UNC79, CENPN, CDKL5, EPOP, KCNG1, CMTM1, VPS53, LMO7, CSNK1D, BUB1B, VCPKMT, HTR2A, PHLPP2, STX1B, PNPO, AZU1, PIN1, DPF1, CCDC188, ATP1A3, NPIPA5, TMUB2, UBR7, POLR2C, TRMT6, KPNA2, TMEM186, MARK4, SCRT2, ELL, TOX3, RSPO4, RANGRF, CDH8, B3GALT5, C12orf43, MLLT1, NRSN2, ZNF570, CFAP410, GPRASP1, CHIC1, RPUSD4, LENG9, MAP7D2, CACNA1A, LIN7B, DEDD2, DYNLT3, ANAPC7, MAGIX, TNPO2, ARVCF, AKAP11, CPEB1, ZFR2, KCNJ12, CTSA, DNAAF2, SPAG4, GRP, BRSK1, PIF1, BICDL2, RCVRN, FASN, ATP9A, PIP4P1, GIT1, NMRK2, DCAF4, YWHAB, SGSH, BBS4, RNF157, ELAVL3, PRMT1, HS3ST4, GNG13, TTLL1, MAP3K14, CDH7, SHFL, CLDN6, ZDHHC22, ARHGAP36, KPTN, MEAK7, YWHAH, RPP25, HS3ST3B1, CDC25B, ADORA2A, MOAP1, OBI1, TMEM59L, FANCA, UBE2L5, GRIK5, MED31, CSNK1G1, GGT7, COPS2, PPP1R16B, TTC39C, MACROD2, ZNF134, PNCK, LEO1, ARL2BP, ZSCAN18, CYB561, SDR9C7, GRIN2D, RORA, PHKB, SLC9A5, NOVA2, ADNP, RBM12, AVP, CACNA1I, GNAO1, ZNF28, TM2D3, DOK5, WDHD1, KLHL33, PKD1, PARP6, AMFR, CBLN4, ZNF180
Column: elife-70779-fig8-data2.xlsx-Raw_enrichment_results-Unnamed_1192
Caption: of the adjusted p-value of each term. See also Figure 8—source data 1 and **Figure 8—source data 2**  Enrichment results of the genes in the consensus module (colored ‘turquoise’)

Genes (179): SAMD14, TBC1D8B, SPIRE2, PDZD4, ZSWIM4, KLHDC2, CABYR, USP10, KDM8, SLC35A2, CIAPIN1, ZNF329, MBTPS2, NECAP1, PARD6A, LONP2, SYP, ZGLP1, AP3B2, MTFMT, CPT1C, NGB, RTBDN, PRR15L, MYCBP2, HCN4, ZNF821, TSHZ3, GPN3, SLC35F4, BTBD3, NDFIP2, SLC6A4, ABCC1, RAB26, LGMN, KRABD4, NAPA, ATP6V0A1, CMTM4, TNFRSF11A, GPRASP2, BEAN1, SRPRA, GAS7, NDEL1, ZNF219, PHF20, ADNP, YIPF2, HSPH1, KPTN, CACNA1H, SLITRK1, TRMT2B, IGSF5, ZNF574, ATXN7L3, ENOX1, PIM2, STAC2, ATP9A, ARHGDIG, NOS1, SLC26A11, MAPK6, LZTS3, TLN2, CNKSR2, TTLL12, GSS, CDH22, SYTL5, SUCLA2, PRIM1, ZNF551, C19orf73, KCNS1, KRT17, TOMM40, SCRT2, SLC25A41, BEGAIN, BICDL2, PDHA1, TSC22D3, BEX5, PMM2, AP5S1, ZNF468, IL11, SIPA1L3, GABRG3, PABIR2, RTN4R, TAC3, DTWD1, BMP2, EEF2, FAM117A, RFPL2, CSNK1D, OTUB2, ZFYVE1, MOCS3, NLRP2, GEMIN4, PRKCB, ZNF668, STARD5, RAB9B, MRTFA, AIRE, PIP4P1, FOXK2, KCNJ14, AMFR, KLK10, LRRC36, UNC79, ZNF526, FBXO31, DOK4, NUDT21, CELF6, FGF13, CBLN4, SCAMP5, TTC19, RPGRIP1L, AURKA, SVOP, UBR7, ZNF213, DEDD2, CRHR1, SHFL, ADRA1D, REX1BD, ALKBH5, TMEM74B, TANGO2, CAMKK2, GGN, ATL1, TRIB3, RTN2, ZFP64, TM2D3, ICAM5, CACNA1F, SHD, TM9SF4, FAM110A, POLR1G, SPRYD4, PVALB, SLC16A2, GRIK1, UPB1, PIP4K2B, CMIP, ACE, KLF5, RNFT2, ARSG, TRPM2, PRPSAP1, PPP5C, KLHL26, ZNF441, PCSK2, TMX3, ATCAY, SACK1D, C17orf100, SEC23B, NOS2, KISS1R
Column: elife-70779-fig8-data2.xlsx-Raw_enrichment_results-Unnamed_1193
Caption: of the adjusted p-value of each term. See also Figure 8—source data 1 and **Figure 8—source data 2**  Enrichment results of the genes in the consensus module (colored ‘turquoise’)

Genes (181): CACNG3, L1CAM, DLGAP4, FOXRED1, TMSB15A, DLK1, OGFOD1, ZNF213, ANKRD27, FBXL20, UBE2S, NOMO3, BCL2L10, CFAP410, COASY, MMP24OS, DDX24, CSTF1, KAT7, MAST1, N4BP1, MPPED1, CLCN5, BFSP1, SLC9A7, RAB40C, DNAAF9, RSPO4, KIAA0513, RTL8C, TIMM29, NLK, FAM216A, PANK2, UNC79, HAP1, ZNF544, PNMA8C, ZBTB7A, NAPA, NFE2L1, EPB41L1, OPA3, MYH10, SDR9C7, GLS2, RNF34, SRXN1, SUPT16H, B3GLCT, ARIH1, SLC25A23, TMEM59L, PDE4A, DACT1, PPFIA3, OBI1, CDKL1, POLR2C, MIEF2, FSD1, SUMO3, ZCCHC18, FTO, RAB40B, NAA20, PPP1R9B, DOK6, HRK, PDK3, KATNB1, NUDT15, ARHGDIG, CASKIN1, RIOX1, MCHR1, PRSS8, TMED8, HSD11B2, DISP2, RTN4R, FKBP1A, FAM90A1, ARMCX1, IGLON5, TP53RK, OTUD5, ZNF521, KCNG1, SH3KBP1, ASGR1, CBARP, GLOD4, MBTPS2, ENTREP2, UBE3B, RLIM, ENDOV, KIF3B, GSG1L, SLC27A2, SEZ6L, MC1R, SSTR2, HUNK, FOSB, LASP1, KSR2, AFF2, CDH13, RTL9, CYP24A1, KCTD17, RUNDC3A, DPF1, USP7, GFOD2, OTUB2, CHGA, ZNF69, ZNF219, KCNH6, TMX3, RDH13, SERP2, PMEPA1, HOMER2, PSMD7, AP2A1, ZNF845, ISM1, SLITRK5, CBLN4, NAB2, TPM1, SYN3, PRNP, CMTM4, FOXK2, FBXO22, ZNF154, LRRC37A, CRTC1, DEDD2, PIM2, FAM110A, CD276, JPH3, TPSB2, PTPRT, EEF2, SCO1, ZNF526, GPRASP3, TIGD7, LMO7, PLCB1, CA7, CYTH2, NUDT21, CAPN12, ANGPTL6, PRDM15, MEX3B, NIN, USP27X, PDCD7, NF1, FDX2, UBE2O, PAFAH1B3, CENPV, ZNF541, PRPS1, SLITRK1, PIGT, SLC17A7, PRKACA, CLPTM1, SCARF2, ZGLP1
Column: elife-70779-fig8-data2.xlsx-Raw_enrichment_results-Unnamed_1194
Caption: of the adjusted p-value of each term. See also Figure 8—source data 1 and **Figure 8—source data 2**  Enrichment results of the genes in the consensus module (colored ‘turquoise’)

Genes (177): STOML1, TMEM74B, SULF2, TVP23B, UBE2Z, HNRNPL, OTUB2, ADGRL1, MRM3, GIT2, ATF5, LRRC37A2, WDR24, PDE4A, CDKN2D, FRY, ADARB1, CREB3L3, MAP7D2, KDM2B, DDX24, RAB22A, ADPRM, DCT, SCARF2, TAC3, FNDC3A, TASP1, M6PR, SMARCA4, ATP6AP1, TIRAP, FBXW8, KCNJ14, KLHDC4, NUP93, NDFIP2, RTL1, ITGA3, ZNF878, MYADM, PGAP6, BTBD1, CRB3, SUMO3, OTUD5, POLR3F, CALR, VSIG10L, UQCC1, SLC37A1, PPP4R4, CDK16, ADISSP, SUPT16H, TAF4B, TBCD, NDRG3, NECAB2, CYGB, HAPSTR1, KLHL26, ACOT4, GGN, SULT2B1, BBS4, MLX, PRR19, GABPB1, CPEB1, RAE1, NUDT10, DOK4, PNMA8A, GSK3A, CA7, HACD3, MLST8, COG1, XYLT2, ZBTB7A, SLC17A7, RNF128, TMEM97, RNF24, KLHL22, SCRT2, WFDC2, TFE3, THAP11, TRIM72, DOK6, ERICH6B, PAK5, SUGP2, GPRASP1, NEXMIF, FAM171A2, RAB2B, HERC1, SMIM10L2A, MYCBP2, PAK3, ZGLP1, EFNA2, ATP6V0D1, MIS18A, TOM1, ZNF671, PDYN, TDRD12, RHOT1, SAMD15, LASP1NB, GAS7, ABHD12B, ZSCAN22, BAHD1, NSMCE3, ZNF174, GNB5, NPTX1, CBLN1, ATP9A, GLG1, ST13, USB1, ZNF628, GSPT2, ACLY, CCDC47, NXPH4, RFC5, TMPRSS6, CILP, ASPHD2, BEX5, QPCTL, MOAP1, DLG4, BEX1, PRMT1, CNKSR2, TUBB3, UBE2I, C20orf203, PPP1R37, RAB40B, RTTN, SLC23A2, EIF2S3, GNAO1, PTGES3, SULT4A1, IDS, ZNF287, PPP1R12C, ZNF385C, ZNF526, OGFOD1, SBK1, GSE1, SRSF6, DLGAP4, TMEM266, ZSWIM9, ACSL4, ATL1, SLITRK5, PPTC7, MPND, DAAM1, PGAP3, RRAD, CRNKL1, ZKSCAN2, TAB3
Column: elife-70779-fig8-data2.xlsx-Raw_enrichment_results-Unnamed_1195
Caption: of the adjusted p-value of each term. See also Figure 8—source data 1 and **Figure 8—source data 2**  Enrichment results of the genes in the consensus module (colored ‘turquoise’)

Genes (179): CRTC1, CIC, CFAP61, TESC, JKAMP, AP3B2, UBXN6, PRKCG, RAB2B, PEAK1, EDC4, CCDC32, RAB22A, GPR173, QTGAL, FBXL16, MBTPS1, FAAP24, ATF7IP2, CUX2, PKNOX1, SLC1A6, ARMC6, CTU2, CD226, MMP15, ATP2A2, SARM1, NIN, OBI1, BOLA2, DDX24, URB1, GSK3A, NPIPA7, CDC25B, KLHL34, L3MBTL2, HS3ST4, WSB2, RPTOR, ARL2BP, TOX4, GPRASP2, SLX9, MYO5A, RAB37, MACROD2, ZNF584, AP2A1, CDADC1, HACD3, MEIOC, KATNB1, RAD23A, ZNF473, PLPPR2, PPP2R1A, ADRA1D, TRPC5, NUDT11, SCN4A, SACK1G, RHBDL3, CES3, EIF1AX, HPS4, PSMD3, CARM1, GABARAPL1, SPHK2, PNMA1, UBR7, GABRA3, MEGF8, PMEPA1, KCTD1, SCAF1, PYDC1, YBX2, LANCL3, TUNAR, C20orf202, DMXL2, ZNRF1, GOLGA8H, HCN4, CYTH2, ZNF587B, PLXDC1, TMSB15A, RRAD, NUP93, TRIM9, AMFR, TBCD, ZNF597, KLHL22, FBXO27, TIMM22, CPLX3, ATP6V0A1, GRIPAP1, HEATR3, SLC9A6, AHSA1, ZNF563, TUBB4A, PHOSPHO1, HSP90AA1, FSD1, CACNG2, R3HDM2, KCNB1, CSNK1G1, NAB2, WNT3, PIGQ, APC2, L3MBTL1, PDK2, CCDC106, PGK1, DZIP1, TUBG1, PCBP3, RNPS1, TM6SF1, WDR45, ANKEF1, SPRED3, AKAP8, SLITRK1, PI4KA, CALM3, SPAG4, GRIN2D, EPN3, DSN1, MAP2K4, CBLN2, NOVA2, MAP2K1, STK35, FRMPD3, CDS2, PNPLA5, USP11, TCEAL1, SCO1, SLC24A3, KIRREL3, IL11, SNPH, SSTR3, FBXO31, XK, KCNH4, PRIM1, FAM110A, RHOF, PPP4R4, JMJD6, RTL9, KL, CCDC144A, FDX2, DMWD, VAPB, NKPD1, CYP24A1, CARMIL2, SUCLA2, CDKN2D, DEF8, DNMT3B, BAIAP3, GDI1, ACOT8
Column: elife-70779-fig8-data2.xlsx-Raw_enrichment_results-Unnamed_1196
Caption: of the adjusted p-value of each term. See also Figure 8—source data 1 and **Figure 8—source data 2**  Enrichment results of the genes in the consensus module (colored ‘turquoise’)

Genes (184): DHPS, MYPOP, AP5S1, MAGED4B, NXPH3, FHL1, ZNF132, CX3CL1, BAIAP2, EDN3, MFSD11, UNC119, MBTPS2, KDM8, ATF5, VAPB, NLRC3, SAMD14, PDCD2L, PDE4A, BLCAP, TOX2, PLD6, CACNA1G, ZFP1, LRRC37A3, YIPF2, PI4KA, PNPLA3, PIF1, CNFN, IDH3A, UNKL, PTGIS, CHGB, ELFN2, CPT1C, CARM1, BRAP, CACNB1, ZSCAN2, GPRASP1, ZNF41, ZWILCH, UNC79, NDFIP2, UBL4A, SYP, LYSMD2, LMTK3, NPTN, TAOK3, TEKT5, PDXK, CFAP20, NUDT15, RPUSD2, HS6ST3, HSDL1, DOK5, RSPO4, CYTH2, SDR9C7, QTGAL, B9D1, TNK1, KCTD17, SNPH, UBE2S, TUBG2, AP1M1, IQSEC2, SPC24, TNFSF9, SLITRK5, INSM1, NACC1, EPN1, FTCD, CCNF, NXPH4, ADAT1, FKBP1A, PAFAH1B3, INHBC, DYNLT3, IFT38, MSL1, CIC, ULK3, SNAP25, SLC5A2, PTPRS, KLHL13, SLC25A42, RTTN, ABHD12B, NPIPB12, PRNP, NUDT21, NETO1, ZNF814, KCNC3, TSC22D3, ADPRM, PLK5, CHRNA7, SYNJ1, CA11, CDH2, MAP2K1, ELAVL3, ANAPC7, PCSK2, NOP56, PPP5C, DACT3, ATP6V0A1, JPH3, MBNL2, CDT1, HNRNPL, ZNF839, KPNA3, TFE3, CACNG7, RANGAP1, ALKBH1, ABR, TBC1D8B, EIF2S3B, DBNDD1, NBEA, TOX3, CSTF2, BCL7A, GABRQ, NPIPA9, CES4A, HOMER2, ARHGAP44, ZSWIM3, TUNAR, PITPNB, UBXN6, KCNJ1, ARPP19, TOX4, TXNDC16, VSTM2L, RPRML, ZNF410, RAB22A, PPP4R4, BLOC1S3, KLHL34, RBM12, DBF4B, SYN1, CLUL1, C17orf75, REM2, USB1, C14orf132, PAK3, ATP6AP2, LRFN1, SNAP29, RTN1, DDX28, FBXO21, GNG13, FADS6, WIZ, ADARB1, PARD6A, NECAB3, GNAS, RAB40C, NAPB, ZNF610, HOMER3, COASY, ARL2BP
Column: elife-70779-fig8-data2.xlsx-Raw_enrichment_results-Unnamed_1197
Caption: of the adjusted p-value of each term. See also Figure 8—source data 1 and **Figure 8—source data 2**  Enrichment results of the genes in the consensus module (colored ‘turquoise’)

Genes (183): TSPAN7, GDAP1L1, KPNB1, ZNF630, POLR2C, CCDC120, CSNK2A2, DCT, TMEM145, STAC2, ELFN2, ELAVL3, CALM3, GNAO1, PRR19, DOC2B, ELAC2, TRMT6, CTSA, ACTR5, GPRASP2, NLGN2, SBK1, PIGS, ZSCAN1, ELK1, PTCHD1, FLCN, EDN3, SLITRK1, WDR44, RGS9, AP1M1, FAM161B, GATD3, NETO1, RUSF1, REM2, GNAS, B3GNT4, PANK2, SUGP2, ADCYAP1, ZCCHC18, FGD1, NOS1, EPS15L1, ZNF653, NAPB, BORCS8, MMP15, B4GALT5, SAFB, RAPGEFL1, TMEM185A, TIMM8A, MAP1LC3A, REXO1, FUT1, RHBDL1, ADAD2, TAC3, TMOD2, FRMPD3, GPN3, MAP2K4, PGS1, DNAJA4, KRABD4, FAM156A, CRK, BFSP1, ACOT9, RAD51, TEF, CLCN7, TRIM9, XBP1, ADAM11, HTR2C, B4GALT6, ZNF181, SS18L1, CACNA1F, GARIN5A, GCAT, ACSL4, ESRP2, INHBE, EXOC3L2, INSYN1, FNDC3A, CDKN2D, FBXW9, CTU2, BTBD1, SYNDIG1, SCG5, GFOD2, TOM1L1, PTGR3, PVALEF, PSMD11, RETREG3, TVP23A, C14orf132, MANSC1, FBXO27, NLRC3, DLEU7, VAT1L, TUNAR, RTL6, RAP2A, SEMA6B, P2RX6, CACNA1H, CCR10, DZIP1, PCBP3, SIRPA, MAB21L1, AAGAB, NRXN3, PNMA6A, TMEM74B, G6PD, ZNF667, PTPRA, MYZAP, TIMM29, SIX4, IFNAR1, PHLDB3, MTFMT, RAE1, PTPRS, HECTD4, TRAF3, SLC9A5, SLC23A2, IL17RA, DBP, NNAT, OGFOD1, PPP1R9B, GPR137C, ZNF528, SPOP, ZNF778, MAZ, ZWILCH, SIRPB1, NOVA2, TASP1, MLX, STRN4, ADAT1, ZNF324B, KCTD2, TEDC2, OXGR1, GSKIP, FAM219B, KCNC3, CACNG8, SELENOV, SNAP29, SUDS3, RBM23, ZNF628, SLC47A1, OTUB2, ZNF592, SLX4, R3HDM2, PHF20, PALM3, SMARCA4, LMTK3, MCOLN1, AP2A1, CIAPIN1
Column: elife-70779-fig8-data2.xlsx-Raw_enrichment_results-Unnamed_1198
Caption: of the adjusted p-value of each term. See also Figure 8—source data 1 and **Figure 8—source data 2**  Enrichment results of the genes in the consensus module (colored ‘turquoise’)

Genes (181): LEO1, SLC9A7, NCAN, HLF, GABRQ, KCNG2, FAM117A, CDADC1, ZNF575, MAGED2, SLC38A6, PSMC4, PDXP, SAFB, PPP1R16B, GTSE1, TBC1D24, TMEM121B, WDR45, ECSIT, CSDC2, ZNF30, WIPF2, GINS3, PORCN, SULT1A2, TIPE1, BORCS5, PPP1R3F, ALPK3, KAT14, ACOT9, SLITRK5, FAM216A, LCTL, LSM14B, SYNDIG1, PTGR3, CDYL2, POLR2A, STOML1, MBOAT7, BCAS4, DDX24, GCHFR, AKAP10, TULP2, MPP1, TRAP1, EFTUD2, FTSJ1, BECN1, RTBDN, CARM1, ALDH1A2, LPIN2, PLA2G15, RAB22A, KSR2, AMN, GNPNAT1, SLC25A42, CRABP1, CFAP410, C14orf132, CASK, RBFOX3, RPH3A, LRRC36, UBE2I, TBKBP1, LRFN1, CDT1, DHRS13, ZNF335, MARS1, RTL9, DNAJC28, FITM2, GPRASP3, RPP25, PDCD7, VRK1, RPH3AL, EPS15L1, FTCD, CDS2, PRKACA, RBM23, LONP1, KRABD5, AVP, ZNF653, MEAK7, MEGF8, CDK5R1, FBXL20, ARHGDIA, WDR24, TP53AIP1, ARHGAP44, EDN3, PNMA6F, IL13RA2, EPN3, CCDC106, MARK4, SLC7A4, GPR173, DZIP1, MAPK8IP3, RASL10A, CFAP20, NUP93, THAP11, JPT1, CLEC16A, SLX4, TUBG1, SLC35E1, RNF24, SPC24, HRH3, EIF3L, ATF5, PPP5C, ZNF28, AMFR, GARIN5A, PRPS1, IPO5, GAREM1, PRRT2, CHRM5, MACROD2, BMP2, MED9, SIRPA, GNG2, FKRP, VPS33A, CACNG5, RETREG3, RAP2A, COX10, C15orf61, HS6ST3, CA11, ZSCAN18, POLR2C, ARMCX2, APMAP, EPB41L1, TM6SF1, SNPH, CAMSAP3, DACT3, ZNF324, STK35, PGRMC1, EIF2S3, GDE1, CPNE7, GGT7, PWWP3B, DCLK1, VSTM2L, KLF16, SMARCA4, SEL1L, SRRM4, GSKIP, COQ6, DOK4, INHBE, ZFP28, RNASEH2B, NAB2, SLC43A2, PRMT5, LRRC4B
Column: elife-70779-fig8-data2.xlsx-Raw_enrichment_results-Unnamed_1199
Caption: of the adjusted p-value of each term. See also Figure 8—source data 1 and **Figure 8—source data 2**  Enrichment results of the genes in the consensus module (colored ‘turquoise’)

Genes (183): ATP6V0C, CHRNA5, ZNF69, CDIPT, ANKRD54, KATNB1, SENP3, GALR1, USP22, PEX26, STRN4, TULP2, HS6ST3, MED26, SLC7A6, PAK3, BMP4, SPATA2L, RMI2, ZBTB45, ZNF441, TBC1D25, PCNT, BAIAP3, KLK5, PHLDB3, PGBD4, TCEAL1, ADCY9, ZNF575, PCSK2, MRPL10, HSD11B2, HAPLN4, DLGAP4, ISLR2, EDC4, NMT1, CENPN, SERINC3, NOP56, TUBG2, DCT, GSS, SCAMP5, PYGB, ADNP, ATP2B3, RAB3D, CABLES2, MMD, CERK, TRPM2, INTS6, CDH22, TSC22D3, FXYD7, FBXL16, SLC9A7, CUX2, MAPK6, ZNF473, CREBL2, ARHGAP32, IPO5, ERVK3-1, NPAS1, DENR, LSM14B, CIT, CDC6, ZSCAN2, LIN52, MAGEH1, NEFH, LIPC, CSNK2A2, DESI1, LBHD2, CMIP, SEZ6, LANCL3, PPP4R4, MAP2K5, ADGRL1, DTX1, BRCC3, HACD3, TMC2, SLC7A8, TTI1, CDC50B, CBX8, TGFBR3L, SLC35E1, MAFG, PTGES3L, SULT1A1, SLC16A8, PRMT5, TUBG1, FLRT2, HSD11B1L, CDK16, YIPF2, SEPTIN6, ARL2BP, NXPH4, GGA3, HS3ST3B1, LIN7B, VRK1, THUMPD1, PLPPR2, PTPRT, ARMCX5, POLR3F, USP10, BMP2, SOHLH2, TSPYL2, NDRG4, RILP, ELAC2, STK35, ZNF546, AKAIN1, XRCC1, FUT1, KLHL13, KAT7, LIAT1, KPNA3, TRAP1, ZNF470, NEUROD2, CBFA2T3, CLCN5, MLLT1, SLC66A2, KIF5A, PDZD4, LZTS3, GSKIP, STK24, FKBP1A, TMEM132E, DOK4, TOM1L1, MAGIX, CACNG4, PNMA8A, RAI1, TIMM50, ERCC2, TMEM191C, ZNF468, RHOV, VAPB, ASXL3, NUDT21, RNF128, EIF2S3, RFC5, ZNF267, CSNK1G2, LENG9, BORCS8, ENTPD6, EBP, GART, ASPDH, MAST1, AAGAB, EPN1, OXGR1, FAHD1, TXNDC16, NTRK3, PLCB1, SS18L1, BCL11B, ADRA1D
Column: elife-70779-fig8-data2.xlsx-Raw_enrichment_results-Unnamed_1200
Caption: of the adjusted p-value of each term. See also Figure 8—source data 1 and **Figure 8—source data 2**  Enrichment results of the genes in the consensus module (colored ‘turquoise’)

Genes (182): DDX54, ACBD4, GALC, R3HDM2, YJEFN3, TMC2, NOTUM, DMKN, GNG13, NOL4, CDH24, SELENOV, CALM3, DLEU7, EIF3C, CLCN7, OXGR1, PRKCG, PNCK, CACNG1, PIP4K2C, LRRC4B, BCL11B, XRCC1, ATP7B, GALR2, TMX4, FBXO22, GIT1, SS18L1, ZNF878, KCNJ12, BBC3, USB1, CNTNAP1, SP6, CORO7, DDRGK1, PTPRA, PAK5, ZSCAN5B, GINS3, CYP1A1, WDR44, SYT16, GOT2, SLC32A1, BRAP, MAP2K1, DNASE1L1, DZIP1, TP53RK, COX10, GID8, FXR2, CARMIL2, UBE2L3, ZNF575, ITGA3, ATP6V0D1, VPS18, KCNJ4, RNF113A, TP53TG3D, TUBA8, SRSF6, PGAP3, MESP1, KCNG1, TAOK3, TAFA5, OGFOD1, PLPPR2, LONP1, SYNDIG1L, GPR19, GNAS, CDK16, POLR1G, YPEL1, GINS1, FARSA, XK, PCSK1N, ZNF592, MMP24OS, RBFA, STK24, SIRPB1, PYGB, EPB41L3, MAP3K10, GPR137C, HRH3, ACSL4, MED26, DGKE, FANCA, VPS53, NLRP2, VRK1, TIMM29, IL17RA, RAP2A, GARIN5A, FKRP, SLC5A3, UBQLN2, THOC5, KCNG2, CCDC62, HLF, PPP1R3E, ADCY9, TTC19, TMEM38A, SLC1A6, RPA1, PRPS1, SUMO3, GCH1, KATNB1, CACNA1F, ELAVL3, TBC1D16, ZNF584, NUDT10, SLC16A8, DHDH, BCL2L10, IRGQ, GPRASP2, PKIG, LHB, BICDL1, PRDM10, KIAA0513, CYP46A1, PSPN, NCAN, SNAPC2, TUNAR, TOM1L2, HTR2C, CCNA1, C15orf61, FGD1, SMIM17, CMIP, NOP56, ZNF69, PRMT7, SEZ6L2, RBBP9, ZNF778, PDPK1, NDRG3, EIF5, LANCL3, KLK10, KRT222, USP11, CHRNA3, NRSN2, PRNP, VAT1, PTGES3L, SKOR1, ESRP2, CDH13, ZNF830, SLC12A6, MEIOB, RORA, WDR13, SNN, REXO5, BTBD2, PCCA, SREBF2, C19orf73, CIAPIN1
Column: elife-70779-fig8-data2.xlsx-Raw_enrichment_results-Unnamed_1201
Caption: of the adjusted p-value of each term. See also Figure 8—source data 1 and **Figure 8—source data 2**  Enrichment results of the genes in the consensus module (colored ‘turquoise’)

Genes (181): INHBC, CPNE7, RIMS4, DOK4, XK, ACTR5, SLC66A2, SLC7A8, NLE1, HRH3, EML1, KCNQ2, ZNF653, NUP93, DNAJA3, CENPV, HECTD4, SHANK1, DGCR2, RAB12, TM9SF2, PCSK1N, CABLES2, TNFRSF13C, GSE1, LRRC4B, NBR1, PGRMC1, NDRG4, ZNF132, GNPNAT1, NALCN, HS6ST3, MEIS3, BEX1, CYP46A1, L3MBTL1, NUDT10, MTHFD1, TTC9B, DNAAF9, CDKN1B, MAPK8IP3, ALG11, GEMIN4, PSMD12, MMP24, KLHL13, ZNF582, LMAN1L, GNB5, NECAB2, USB1, RNF157, EDN3, TRIB3, IRGQ, C14orf132, PAK3, PLCB1, EID2B, RDH13, RITA1, SLC35A2, EFNB3, CACNA1H, TSC22D3, PDK2, ZNF441, NOP56, AP3D1, MMP15, ALPK3, ADARB1, LTBP2, CARMIL2, PTPRA, CACNG8, CRB3, TRMT61A, MAPK1, ZG16B, ZNF563, SLC25A15, ARHGAP35, MMD, ZNF41, LDAF1, CDH13, MLLT1, NOS2, DYNLT3, RTN4RL1, LHB, ZWILCH, RASGRF1, BOLA2, DACT3, PARD6A, CORO7, TMEM121B, MAPRE2, SULF2, CORO6, MAGED2, SGSH, SMPD3, SLC23A2, ARHGEF25, SPIRE2, CILP2, NANP, RAB9B, SEC23B, HEXIM1, SPATA7, ATP9A, USP11, PSMD3, SUDS3, PNPO, ZNF835, JOSD1, KRT23, MAP2K5, ALG12, LZTS3, FOSB, TXNDC11, CABP7, PPFIA3, AKAP1, AKAP8, SIRPA, CALR, SLC22A17, FBXO34, NUDT11, CDH8, RNASEH2B, RUNDC1, RAP2A, YPEL1, KCTD13, TMEM38A, RAB35, BCL11B, TMEM184B, PDZD4, OCEL1, GRIA3, CHAC1, LIN7B, SPIN3, TLN2, NRG4, PLA2G15, TMEM200C, VPS35, IPO5, CHAF1B, LYPD5, IGLON5, HAPLN4, HS3ST3B1, ADNP2, LPCAT4, GID4, MESP2, ZNF878, ATP6AP1, BECN1, DSN1, RAC3, SYNGR3, ABCB9, UPK1A, CTXN1, APLP2, SMARCA4, ANKEF1
Column: elife-70779-fig8-data2.xlsx-Raw_enrichment_results-Unnamed_1202
Caption: of the adjusted p-value of each term. See also Figure 8—source data 1 and **Figure 8—source data 2**  Enrichment results of the genes in the consensus module (colored ‘turquoise’)

Genes (181): PRPSAP1, ZNF286A, TCF25, FGF14, SLC6A4, LYPD5, GFOD2, AP1M1, ADAMTS8, INHBE, MSL1, EEF1A2, SIRT4, KCNJ4, MCTS2, LINGO3, EML1, AP1G2, ACSL4, LSM14B, SLC8A2, SLC24A3, PCBP3, MAPK1, PBX4, GNRH2, LIN7B, PEAK1, MTCL1, ARL4D, TSPAN7, ESRRB, PAK5, OCEL1, PEG3, SPATA2L, ZFP90, ZNF324B, ZNF222, KRT17, TCEAL1, SLC26A11, SCAF1, PPP1R3E, KLK10, ZCCHC18, PRR15L, NKRF, BAG5, BABAM1, FAHD1, GDI1, EPX, MBOAT7, NTRK3, SLC35A2, PTGES3L, SLC35F4, GLOD4, PLD3, NUDT11, TOX2, MMP15, MCOLN1, PEX26, TPM1, RAD23A, GLCE, SNAP25, C19orf73, ZNF41, INTS6, RBFA, GJD2, EPS8L1, MAST1, CHP1, ZNF287, SIM2, OXGR1, WDR44, TPSB2, DUS1L, DYNLT3, PITPNM2, KCNB1, DGKE, GDPGP1, KBTBD6, YWHAB, SPIN2B, ATRN, PSPN, BMP4, DOC2A, ANKRD34C, GOT2, ORC6, ARL2BP, PLBD2, XIAP, ELAVL1, SRRM4, ZNF667, SKOR1, ZNF563, IPO5, STRN4, BEAN1, SLC7A6, TTC8, USP51, DDRGK1, KCNN4, NTHL1, DOK5, GSKIP, CSNK2A1, RTN2, NLK, KLK5, ULK3, BBC3, SPC24, PARD6A, SHC2, GID8, CDS2, TRPC5, NNAT, SULT1A4, CFAP20, PIM2, FMNL1, TM6SF2, CLTCL1, PTPRA, FLYWCH1, SPAG4, PSMC4, AP2B1, C16orf95, CKAP2, VAT1, KCNAB3, INO80C, DRG2, PANX2, SEC14L4, PTPRM, NECAB2, STK24, MYO5A, CRYM, ZC3H7A, ZNF649, DPH1, SAMD14, SLC25A41, CDIP1, PCCA, ZBTB25, SLC38A8, KATNB1, PPP1R16B, ARSG, ZNF280B, AAGAB, TCF20, RPH3A, ZNF441, MAGED1, DEGS2, DNAL4, NPHS1, FBXW9, ELK1, CYP46A1, PDYN, DNASE1L1, FAM234B
Column: elife-70779-fig8-data2.xlsx-Raw_enrichment_results-Unnamed_1203
Caption: of the adjusted p-value of each term. See also Figure 8—source data 1 and **Figure 8—source data 2**  Enrichment results of the genes in the consensus module (colored ‘turquoise’)

Genes (181): FBXO31, UBE2O, RUNDC1, PIM2, MC1R, ELK1, ARPP19, NAA20, SACK1D, ZNF774, DET1, PACSIN2, RAB9B, RADX, MAGED4B, MGRN1, PPP2R1A, THAP11, USB1, ZFP28, DTX1, NACC1, FARSA, NAPA, WARS1, IRF2BPL, YJEFN3, KPTN, NBR1, CHRNA4, SLC39A6, FKRP, PPP1R12C, TMPRSS9, ZNF878, MARS1, B4GALNT1, ISM1, TLCD3B, ABHD8, TMED3, TUBA8, GDAP1L1, NFE2L1, CCDC144A, RBM12, ZNF45, EPS15L1, ZNF223, AKAP5, CBLN4, SLC22A17, RAB12, SEPTIN5, CA12, ADAMTS10, ATP6AP1, NF1, CDKN3, TDP1, PRMT7, ZNF14, OPCML, MYO15A, MAP3K14, RTBDN, SYNE4, LYPD5, RAPGEFL1, GSG1, TOMM34, ZNF749, DNAAF9, SUGT1, CIT, UBE2I, VRK1, PPP1R13B, STK35, TENM1, LINGO1, TSPOAP1, FAAH2, PKMYT1, ZCCHC12, GFOD2, AVP, KLK10, SEC14L6, EML1, GATC, MNT, BABAM1, AKAP1, TTC19, RTF1, QPCTL, UBQLN2, RASL10B, SLC25A41, LZTS3, TMEM97, CFAP20, DENND6B, CARMIL3, FAM219B, CIAPIN1, CHGB, RSL1D1, SSTR2, RAB3D, HLCS, MEIOB, MRM3, CMTM1, OTUD5, CDH3, CORO2B, FASN, TMEM272, GNAZ, COL6A1, STMN3, TTI1, CFAP61, LENG9, NPTXR, C19orf73, ARMH4, RTL9, ADNP2, MTRFR, CDIN1, HTR2C, NPIPB12, CSNK2A2, ANKEF1, SS18L1, CPT1C, MBTPS1, HDIP1, SCRT2, STK24, SLC25A23, TM9SF2, PDZD9, DHPS, ZNF324, CAMSAP3, BRCC3, GSPT2, TPX2, PPFIA3, RALBP1, HAS1, ZNF630, ENDOV, DUSP3, CDK16, SPRING1, ZNF546, SLC38A8, SYTL5, KBTBD7, RAP2A, NALCN, HIPK4, MADCAM1, ADISSP, HAP1, KIF23, FANCA, C15orf61, BCAS4, ALOX12B, BEAN1, PPP1R9B, PKD1, EFNB2, SEPTIN6, PPM1F
Column: elife-70779-fig8-data2.xlsx-Raw_enrichment_results-Unnamed_1204
Caption: of the adjusted p-value of each term. See also Figure 8—source data 1 and **Figure 8—source data 2**  Enrichment results of the genes in the consensus module (colored ‘turquoise’)

Genes (182): SPIN3, MAP2K5, SPTB, NLRP2, AP5S1, ADNP, EDC4, SNPH, FTCD, AP2A1, ALOXE3, TMLHE, DNAJA4, ZNF563, INSM1, ABHD8, ALKBH5, ZNF470, VMA12, MBTPS1, PHF20, GTPBP3, GNB1L, PCCA, CYGB, TUBB3, USP11, CRHR1, MINAR1, C2CD4C, CBX6, DDX54, HTR2C, BCL11B, TM9SF4, SBF1, ZNF610, TANGO6, RALBP1, HERC1, RPP25, SNAP25, PPP6R1, LRRC37B, TMEM191B, MOCOS, ZNF626, SPIRE2, TDRD9, ZNF780B, ATP7B, ZNF285, SERINC3, CABIN1, GSPT1, WDR25, CIPC, SLC32A1, WIPF2, PRMT1, ATP6AP2, TM9SF2, FTSJ1, GRIN2B, VAPA, OSBP2, CENPV, DNAJC5, PPFIA3, KCNS1, TTLL12, RAE1, RNFT2, ZNF45, PLD6, NETO2, THAP11, CLDN6, UNC45A, MEIS2, DEGS2, LRRC49, DYRK1A, RPTOR, TASP1, SLC25A23, SYNGR3, DMWD, P2RX5, ZNF541, SBNO1, NAPA, GRIPAP1, MAGED1, ITPKA, AP1G2, CNMD, ZNF615, HRH3, MAPK3, TUBB4A, XKR7, HSDL1, ZCCHC18, FAM156A, RAB26, CMTM1, NOP56, ZNF180, CABP1, EEF2K, VWA8, GCH1, BAIAP3, PBX4, MPP2, ZNF559-ZNF177, PORCN, UPF3B, MESP1, AGAP2, IPO5, TSC22D3, BMP2, KLHL10, CFAP61, BICDL1, VAT1, SMARCA1, ZBTB45, PTPRT, KIF5A, PGBDF, EPX, HCN2, ARL4D, ZNF549, CSNK2A2, FBXW9, UBE2Z, EEF1A2, IGLON5, XYLT2, IER2, ATRN, CALR, LIG4, NKRF, FGF14, MMP15, SMPD3, GDI1, VPS26B, ZNF382, KCNQ2, DACT1, LTBP4, DDRGK1, ZXDB, ZNF280B, RNF43, GNG7, OTUD5, GLYR1, CPNE6, ZNF653, NDRG4, WDR44, POLR2C, CLEC4G, MAZ, NPAS1, SLC35E1, MAST1, CBX7, PSMC1, TIMM22, COG1, JPH3, MYZAP, CMTM4, CSNK1D
Column: elife-70779-fig8-data2.xlsx-Raw_enrichment_results-Unnamed_1205
Caption: of the adjusted p-value of each term. See also Figure 8—source data 1 and **Figure 8—source data 2**  Enrichment results of the genes in the consensus module (colored ‘turquoise’)

Genes (182): PKIG, GOT2, MACROD2, RAB35, MYPOP, SEPTIN6, ZNF512B, CDC6, FHOD3, LTK, ZNF180, KLHL13, SYNDIG1, ASPG, POLRMT, ZNF229, CA7, MESP2, ZFP90, UBE2S, MIEF2, GPX2, PMEPA1, WFDC1, THAP10, CABLES2, ALG11, POLR3E, TBC1D25, FKBP1A, SPPL2C, SRSF6, KLHDC4, RNF128, H4C16, PRR36, DAAM1, MED26, ZSWIM4, DNAAF9, DCAF11, ADISSP, SPRED1, WARS1, DDX55, TSPYL2, PCNT, DGCR6, MAGED4B, PCDH8, GNAZ, RITA1, DLK1, EDC4, SCAMP5, ARHGEF9, DGKH, HAS3, TMX4, ATF5, ASB12, SPRY3, DUSP3, MAPK8IP2, DDX28, UNC119B, PPP2R1A, MXRA7, NBR1, ZNF528, ZNF682, CAMKK1, NAPG, RNF24, DLGAP4, UNC13A, CALM1, RCCD1, NACC1, HRK, PTPRA, ECSIT, ZDHHC22, SLC17A7, CSNK1G1, GRIPAP1, TOMM40, DOK4, THYN1, ZNF780A, NDUFAF5, ZNF585A, ARNT2, FARSA, PCCA, CBX7, FOXK2, KCNJ6, BBC3, MTMR4, HAPSTR1, RTBDN, NALCN, MARCHF9, SYNGR1, BICDL2, STMN3, CYP46A1, GTPBP3, MYO16, SMIM17, ITFG1, ZCCHC12, TFE3, ZNF66, STK24, EIF4ENIF1, VAPA, ZNF562, UNKL, PIP4K2C, CASK, ZCCHC3, CMTM4, ZNF649, TEX30, JPH4, HES7, G6PC3, DIRAS1, TSPOAP1, ACSL4, NTHL1, GID8, DEF8, KIF23, HSDL1, GGNBP2, RAB37, NXPH3, ZNF671, RDH13, PIM2, NAGPA, SHC2, OCRL, EPN3, TCF25, PRRT2, ABR, RTL10, NUMBL, NUP50, CASKIN1, ZSWIM9, ACTR5, UBL4A, SARM1, FLCN, SYN1, SYS1, CRB3, RNF113A, CRABP1, MCOLN1, SHISA9, ALDH1A2, DHPS, EEF1A2, ACLY, RHOT1, ZNF48, ZNF287, KIF3B, ADORA2A, MOCS3, WDHD1, TMEM143, GINS3, BAIAP2, SKOR1, BEGAIN
Column: elife-70779-fig8-data2.xlsx-Raw_enrichment_results-Unnamed_1206
Caption: of the adjusted p-value of each term. See also Figure 8—source data 1 and **Figure 8—source data 2**  Enrichment results of the genes in the consensus module (colored ‘turquoise’)

Paper: PMC9005191 (part 104 of 167)
